Source: Rummagene, which extracts columns of genes from supplementary tables. Genes are given as human symbols even where the study used another organism, and not in the table's order.

Genes (20): RPL32 RPL15 RPL14 RPL35A RPL11 RPL29 SRM RPSA RPL38 ENO1 MAGEA4 SAMD11 VCAN RPL22 RPLP0 PPP1R14A TMEM98 RPL26L1 CDKAL1 TMA7
Column: biomolecules-11-00177.nxml--Gene
Caption: genes most different between BE2C cluster 2 vs. BE2C cluster 1 are shown in **Table 1**  Top 20 marker genes differentiating cluster 2 and cluster 1 of BE2C cells (see Figure 3A), according to Seurat analysis. A negative log fold change indicates lower expression in Cluster 2, and a positive log fold change a higher expression in Cluster 2RPSARPL35AVCANRPL15RPL29TMA7SAMD11RPL11PPP1R14AMAGEA4RPL32SRMRPL22CDKAL1RPL14RPL38ENO1RPLP0TMEM98RPL26L1

Paper: PMC7912277
